Gene lists read by software from the paper's tables and supplementary files (Rummagene). Names were converted to human gene symbols, whatever the organism studied; row order is not kept.

Genes (19): B2M, BST2, CD274, CDH1, HLA-A, HLA-B, HLA-C, IFI6, IFITM1, IFITM3, IFNAR1, IFNAR2, IFNB1, IFNE, IFNK, IRF2, ISG15, MX1, OAS1
Column: main.nxml--Gene_Symbol
Caption: IFNK were expressed at extremely low levels in both ISG-low and ISG-high cell lines (**Table 2**)  Mean expression levels of select genes in untreated ISG-high and ISG-low cell linesPIAS1PKD2PPARGPTPN1PTPN11PTPN2PTPN6SMAD2SMAD3SOCS1SOCS3STAT1TNFRSF10ATNFRSF10BTNFSF10TP53USP18VIM

Genes (18): PIAS1, PKD2, PPARG, PTPN1, PTPN11, PTPN2, PTPN6, SMAD2, SMAD3, SOCS1, SOCS3, STAT1, TNFRSF10A, TNFRSF10B, TNFSF10, TP53, USP18, VIM
Column: main.nxml--Gene_Symbol_1

Paper: PMC8645427
